Paper: PMC6672052
Source: Rummagene, which extracts columns of genes from supplementary tables. Genes are given as human symbols even where the study used another organism, and not in the table's order.

Column: supp_gad.327494.119_Supplemental_Data_S3.xlsx-Ts12-Gene_Symbol
Caption: Supplemental Material
Genes (2282): CSTB, LIMS1, CENPN, EMC2, ATP1B1, AATF, HEATR1, MVP, THRAP3, FAM50A, MCU, ANTXR2, NUP153, SMC5, HADHB, CPT1A, PDLIM4, IWS1, AP3D1, RPL27A, WASHC4, CMTR1, RCOR1, LDHA, ILK, USP7, DNM3, SUMO1, TOP2B, KDM1A, CYC1, CKAP2L, RNF20, SUMO2, ENO1, DKC1, PWP1, AP3B1, THOC5, RBM8A, MDC1, PSIP1, ASPM, PPIH, SF3B1, ATRX, DDX21, MSL1, MGST1, XRCC1, UFL1, USP3, HMGN1, ATP5ME, KPNA2, FILIP1L, TRIP12, HNRNPA2B1, RNF2, RPLP2, SLC4A7, TET2, RPL34, RCN2, DNAJC11, COX5B, CCDC124, SLC26A2, HACD3, COXFA4, WDR76, SCD, NDUFA7, GSTK1, TIMM50, GTF3C3, PCGF2, SCYL1, GULP1, ARPC3, FN1, CUL3, MAD1L1, EXOC2, EIF1, RECQL, CCT6A, CCDC134, CISD2, RRP8, CORO2B, CKAP5, NUP50, STIM1, NSF, TECR, SPIN1, MTHFD1L, ODR4, DCAF13, VEPH1, TP53BP1, TUBB3, HNRNPDL, HOMER3, P4HA1, CAV2, DPF2, STX8, SPCS2, GLIPR2, MEN1, TOMM70, GHITM, XRN1, GNAS, HARS2, ASCC1, KDM3B, SRPRA, VPS25, JUN, GNB2, WDR36, SVIL, NFKB1, KIF2A, NCLN, DOCK10, MTCL1, HSPA8, ITGA3, CMAS, MMP14, PKN2, CCT4, MYO16, COPB1, ACAA1, RCC2, ACADVL, SYMPK, EIF4E, CIC, SPTLC2, SEC62, ORC2, DNM2, MAPRE2, CTTN, RSL24D1, COX7A2L, GNA12, SUGP1, NDUFV2, NBN, MDH2, UGGT1, PSMC6, GPX8, SIPA1L3, EBNA1BP2, DIAPH3, YARS2, POLE, CNP, CASK, CTTNBP2NL, WIPF2, LMOD1, RGPD6, CALD1, DDX3X, NF2, CSNK2A1, FHL2, PDIA6, RPF2, RCC1, SYTL2, CXXC5, MCM3, HNRNPA3, SEC23B, MYL9, SQLE, ECI2, PSMD2, PIP4K2C, RBM14, STX18, MFN1, SMC1A, MYO9B, OPHN1, THOC2, TAX1BP1, NUP107, UTP4, CCAR2, WDR48, RPA1, RB1, NCOA5, VEZF1, DDX42, PWP2, AP2B1, EXOSC3, CCDC80, TPT1, MTA3, ABLIM1, WBP11, NOC4L, CTNND1, IRF2BPL, SKP1, AGPAT2, HBS1L, RPL18A, THYN1, SAP18, GLG1, NCOA4, STAT1, SNRPC, CHAF1A, CDK16, SRC, MET, TFAM, SPAG1, SLFN5, TUSC3, POLR2B, CRACD, MIDEAS, DDX24, PLEKHA6, EML4, HNRNPA0, SMARCC2, PDIA3, RFTN1, ABCC4, RPL35A, JMJD1C, ATP2B4, UQCC2, ARHGAP21, TGOLN2, UNC45A, CHD1, PLEKHA2, BAG2, UTP15, TPX2, RLF, SLC25A22, NUP35, LRIF1, SUB1, MACROH2A1, TRIO, LCOR, ZC3H18, HP1BP3, DNAJB4, TSG101, DDB1, BOD1L1, GNAI2, PIP5K1A, IGF2R, MZT2A, NAV3, TJP1, CEP135, GALNT10, RER1, RBPJ, CDYL, DST, PHF10, AP3M1, MAGT1, SNRPB2, PIK3C2A, SGPL1, ZMYM4, SEC11A, GTF3C1, CARMIL1, DYSF, PHB1, HNRNPUL1, LRRC40, CYP2U1, MYO10, NUP42, HSPA4, MYL12B, GALNT16, FOXO3, AIFM1, GPD2, SFXN3, RP2, CCT5, ALDOA, TRPS1, BASP1, EIF5A, DNAJC7, CCDC50, DHODH, VPS35, HNRNPUL2, ZBTB11, TIMM17B, DCUN1D5, RIF1, EMP3, FLNB, FIBP, SLC16A3, STX4, KTN1, NDUFAF2, CACNA2D1, KDM2A, NIPSNAP1, PWWP2A, TMA7, KIF20B, EIF3E, RAD51AP1, CNOT11, NOP10, POC5, C1GALT1C1, HNRNPL, PPP2R5E, GATAD2A, GTF3C5, PPIF, MPDZ, NFIC, CLASP1, FADS3, PRKACB, SF3A2, RPL35, AGPAT5, H2BC26, MACROH2A2, THY1, DCTN3, RBM12B, PNN, TMEM237, RAB10, CAST, MRPL44, MYL6B, TSLIG3A, ABCD3, KIF14, DYNC1LI1, NCAPH2, NCAPD3, TBC1D10B, COX6C, MYOF, PAFAH1B1, DNAJC10, NFIX, EED, SCO1, CEP57, STAG1, PCBP1, MYH14, BRD7, YME1L1, TAOK1, ARPC1B, FBXL18, DOCK7, MYBBP1A, C1QBP, CUL4A, P3H3, MYLK, KPNB1, DLGAP5, RPS9, CSNK1G3, RCL1, SMARCD1, FHOD1, CLTB, STK25, TIAM2, CYCS, UPF1, PRPF3, NUP133, RFC3, CDCA3, DHX37, PARL, SETX, COL4A2, MCM5, NAA20, DNAJC16, DHX30, IGF2BP3, ACAT1, TMED10, STK10, MESD, SRP68, CISD1, CHD4, ACTC1, SUV39H2, TP53RK, EIF4A3, ATP5F1B, GTF3C4, NDUFB6, EPB41, TIGD2, FBL, SLC16A7, NOL8, UFSP2, AP1M1, RFT1, HSPA5, CANX, H2AC21, ARHGAP22, VPS51, PEX13, MORC3, COBLL1, SIX3, PLS3, EEF1A1, EFR3A, TUBB, AMOTL2, ERCC3, HSP90AA1, GOLGA2, EHMT1, NUP205, HNRNPF, CAPZB, IBA57, SYNE3, GLUD1, EXOC5, UFD1, TAOK3, RANBP2, TOP2A, COX15, ZNF638, ATAD2, CYB5R1, HLTF, NIFK, TLN1, RPS5, APPL2, BAZ2A, RPL17, RPL6, CROT, YES1, NOTCH2, THOC6, CEP55, AP1G1, RSU1, SF3B6, SRSF1, ANXA1, LRRFIP1, ERAL1, TWF2, PSMD6, DAB2, SAP30, DIAPH2, RAN, PI4K2A, OPA1, PPP2R5D, ARID1B, VPS13C, SMARCAD1, FUS, TXLNG, RPL39, ATF7, SPIRE1, CARS2, SPTBN2, ATAD3B, VPS39, DNMBP, MAP7D3, CNOT9, SYNE2, MCM7, ITCH, LRRC59, HDGFL3, SEPTIN10, EEF1B2, CD44, HDGFL2, TMEM201, ZC3HAV1, GTF2F2, AZGP1, STRAP, KRI1, NUDT21, POU2F1, RYBP, PUM3, B4GALT1, DENR, HMGN3, CHTOP, FSD1, TMEM126A, CDC5L, STAG2, FAS, USP48, EPN2, COPS2, EPHA2, WDR20, INTS12, RPL21, EIF2D, PON2, UTP18, PKD2, VDAC2, RPL26, GTF2I, POLB, LACTB, TNS3, BRI3BP, PACSIN3, CCDC86, RASA1, PLXNA1, MBOAT7, TM9SF3, SNTB2, SACM1L, NDUFA3, CCNA2, SLC25A1, CTNNAL1, STAMBPL1, PRPF6, FBXO28, COA3, NCAPG2, PLPBP, FAR1, GGH, NONO, PLOD3, CHLSN, TOR1AIP1, CMTM6, RAB12, CAND1, MTDH, TLN2, PPP1R13L, MARCKS, COX6A1, PPP2R1A, PRDX3, UTP6, TRIM28, TBL3, RPL5, CDCA5, ANLN, PSMC3IP, ODF2, PCBP2, ZNF326, WASL, PPP1R12C, NAA35, CAMK2G, BAG3, CUTC, SRGAP2, SPAG5, MUL1, EEA1, SCML2, LBR, NUMA1, TMOD3, LMNB2, NIPBL, EIF3D, CLIC4, PPP1R10, GSTP1, TAF9B, ANAPC7, ZNF217, CNOT2, HACL2, SLC25A3, SEH1L, SERBP1, RPL19, DIP2B, SAMM50, ZC3H15, DAPK3, PLK1, ITSN1, SH3PXD2B, ARFGAP3, ERGIC1, AGFG1, LRP1, MAP2K4, TRMT1L, DDX1, POTEE, SMN1, CDH2, FOXP1, SRP14, DNAJA1, CCPG1, MYO5A, FEN1, RPLP0, CEP152, SYNE1, RHOT2, NUF2, CHAF1B, MICOS13, ZCCHC8, UBC, RASSF8, THOC7, FMNL2, ARHGEF2, KDM1B, MRFAP1, DLG5, SLC25A24, EIF4H, MIOS, SYNCRIP, ACTN1, RBBP4, SPART, ARHGEF1, STXBP3, XRCC6, LIG3, EXOC6, NHERF2, KMT2A, DBNL, TIMM10, SNRPA1, YEATS2, VDAC1, BEND5, MT-CO2, RAI1, PHLDA1, ESF1, NUP37, MAN2A1, BZW1, TRAM2, MRPL10, HSPB1, WAPL, PACS1, KLC1, DNAJB6, BIN3, CHEK1, GOLIM4, CSNK2A2, NDUFS3, STX2, RDX, SNAP23, RPS7, MSN, AP3S1, RSL1D1, ING3, AP1B1, SRPRB, ITPR3, MCM3AP, PRPF8, JAK1, MRPL19, TRAPPC5, HSDL2, MLEC, RPN2, ZFHX3, DNAJB1, SEPTIN6, OCIAD2, TRIM25, HNRNPH2, VIM, AP2A2, PRKDC, NOP2, CAV1, PHLDA2, RBMX, CD2AP, SEPTIN8, MAP7D1, PFKP, YTHDF3, RNF213, ALG5, EIF2S1, CBFB, LGALS1, UNG, RPS6, STT3A, MTREX, SDE2, NFIB, KCNMA1, NCOR2, NOP58, API5, CDK9, HSPA12A, DDX18, H2AZ2, DNAH6, CNOT3, SNX1, ZDHHC13, CREB1, RALB, NHSL3, CTR9, PIGS, SUGP2, RAI14, PLCB4, SRSF2, RFC4, RALBP1, CORO7, YAF2, KRR1, PNO1, THBS1, TNS1, TPD52L2, VPS52, EHBP1, SEC22B, GANAB, PHB2, EIF2AK2, SH3BGRL3, SYNJ2, NDUFB10, CENPA, TSFM, FNDC3B, HMGB3, C1GALT1, VPS53, EXOC1, METAP1, LIMD1, STEAP3, ARHGAP17, BRD4, SLC35B2, YWHAZ, CCT2, PEAK1, PHLDB1, U2SURP, RPS24, G3BP1, FLII, HIRA, CACYBP, ZHX3, CRIP2, TIMELESS, CLTA, ACIN1, CEBPZ, SUZ12, MORF4L2, FXR1, SDAD1, TRAM1, QSER1, CDC27, HDLBP, MRE11, RPL37, SUN2, NCAPD2, PPP1R12A, RPS8, CCM2, PRDX1, SLC2A1, ORC3, PIAS4, IST1, SRFBP1, IGFBP7, SEC31A, HNRNPC, RASA3, TMEM43, ZC3H11A, SLC25A13, MRTO4, SACS, LPCAT2, CUL1, FRMD6, CTDSPL2, OXA1L, DCTN4, AHCTF1, MYO1B, TAF1, ERC1, SMARCC1, ADD1, HNRNPA1, SRBD1, SFPQ, IK, SPECC1L, MYO1E, PBRM1, ACTA2, MRPL3, MIMS1, SNAP29, ANTXR1, FBH1, PTGES3, GAR1, YWHAQ, S100A10, RRS1, PALS1, EPG5, FLOT2, SLC25A11, CBX1, EFHD2, RETSAT, SAFB2, MARK2, SLC7A11, PHF3, BEND3, ACTBL2, RPLP1, CENPH, COL5A2, RPL11, EIF3A, DDX27, PPFIBP1, WDR3, PA2G4, ARGLU1, CORO1C, TMEM38B, ROCK2, RRP7A, ARL4C, WDR1, EMC3, LRCH1, ERP29, CSNK1G1, FSCN1, FOXK1, ABLIM3, RPL7A, ERCC6L, NKRF, SND1, RBM4, EIF1AX, RNF40, DDX39B, HMGB2, EVL, CCDC9B, VDAC3, EIF3L, FLNA, FANCD2, KIAA1549L, FARP1, RBM12, CDC73, ERH, CDKAL1, TFB2M, ACSL3, ECHDC1, CHD1L, PMS1, CS, CCT7, PSMD3, BMS1, JAGN1, NMT1, FYN, POLR3A, ATXN2, NDUFS4, FUT8, SYT1, CNOT12, CSRP1, ADISSP, HNRNPM, TSPAN14, BMP2K, ZNF512B, TRIR, SRP54, DNAJB11, EIF2A, SIN3A, RFC1, GNPNAT1, TOMM34, EWSR1, MAN1B1, CAD, ATP6V1B2, CDC42EP1, ACTR1A, QSOX2, MCM6, RPS19, DDX19B, ARPC5, ITSN2, LRPAP1, RPL3, GTF2F1, ATAD3A, TERF2, ECPAS, BAZ2B, PARP14, SPECC1, NT5DC2, HNRNPH1, HNRNPAB, SEPTIN9, TGM2, CALU, EHD3, OSBPL11, SRSF4, PDS5A, XPC, MT-ND1, ITPRID2, RPA3, CHD8, LRPPRC, PGAM4, TEAD1, CLCN7, CDC42BPB, ZNF384, MECP2, ARPC1A, DYNC1H1, NXF1, PRPF19, PYCR2, EIF2S3, MICU1, S100A13, MIS18BP1, TAF15, STK24, HNRNPU, FASN, LTN1, CEMIP2, RFC5, RAD21, SGF29, PDLIM1, HNRNPR, NDUFS1, DYNC1I2, EEF2, ZNF185, APOB, CHP1, NBAS, NDUFA5, VARS1, HCFC1, TCEA1, ADD2, UTRN, NDUFB4, SPG11, RPS15A, MSH6, ARPC4, PTK2, DHCR7, CENPQ, EPS8, CENPC, CENPF, CD59, SPEN, PLOD1, TGFB1I1, FNBP1, UQCC1, MAP4K5, SNRPD2, TUBGCP4, YTHDC1, ZEB1, HSPG2, GCN1, NT5E, GNPAT, KIF2C, ANKRD31, BNC2, MAP1S, ARHGEF12, ACOT9, RPL23, POGLUT2, VAMP2, VPS4A, RASAL2, CCNB1, ATP13A1, PPP1R18, CLTC, DDX49, CHMP1A, COX5A, PCLAF, SOAT1, CHD9, DDOST, MPHOSPH8, STAU1, DTD1, RRP1B, TMCO1, TEAD3, PTBP1, SLC30A1, SF1, ADAR, IKBIP, RPS16, ZNF532, ORC4, DPM1, SMC6, SH3KBP1, MSH2, ME2, EHD4, PSMC3, SRP9, PPP1R21, RINT1, TRRAP, GPNMB, CETN2, ZNF618, VCP, MTOR, RPL23A, RHOG, GLT8D1, COPA, AHNAK2, EIF3G, ERLIN1, SMPD4, CENPB, CAPZA2, CDYL2, NF1, MRRF, TPI1, CTDSPL, HADH, RFX1, RPS11, UPF3B, MACF1, NIPSNAP3A, SLC25A6, FAM111A, PELO, CNPY3, DDX54, DNM1, SMU1, NCAPH, FAM186A, CACNA2D3, VRK1, SORBS3, PLCB3, SSRP1, NSD2, MYO18A, RAB11FIP5, CAVIN1, LRCH2, LMNB1, TPM1, COLGALT1, NDUFB11, DNMT1, EIF4G1, SMCHD1, SMAD4, RRBP1, XRN2, HMMR, KHDRBS3, SF3B3, SMARCA2, DYNLL1, ZNF207, RPL31, B3GLCT, H2AC18, SUPV3L1, ATP5F1C, ARCN1, TEX55, MGME1, RANGAP1, RRP1, ARHGAP10, GRSF1, NSMCE4A, KRAS, CUL4B, UBAP2, DR1, MYL6, NAP1L4, ASAP2, FUNDC2, NSMCE3, NPTN, TCP1, TUFM, PDLIM5, MAN1A2, SLTM, RPS17, SMC4, UHRF1, TMTC3, NOSIP, RPL4, YBX1, MACROD1, EXOC7, MCUB, MATR3, CARD11, BTAF1, CDC42EP4, NIBAN2, LGALS8, WWP2, LRRC8A, REPS1, C3orf38, ATP5PO, CAP1, ABCF2, CAPRIN1, VPS33A, SEMA7A, CTNNB1, SAFB, RAPH1, ZFHX4, VPS35L, MAPRE3, PDZD8, HNRNPK, WIZ, RAP1B, SEPTIN7, EGFR, PLOD2, FTSJ3, TRIOBP, TANC1, DLST, PIN4, GPHRB, DDX6, SHMT2, H1-10, WNK3, RFC2, MRPS25, RBM15, MTPAP, INTS15, TCERG1, SDF2, SIPA1L1, TPR, ARID2, NEFL, RPL27, SMNDC1, NDUFS8, PKM, SLC3A2, IMP4, TDP1, CFL1, COPS4, ZNF800, EEF1G, DHCR24, AP2A1, SFRP1, PAK4, CHAMP1, FDXR, GAPDH, UTP14A, CAPN6, APEX1, EXOC6B, RTF2, EMSY, EPRS1, H1-5, ZNF462, EEF1D, CDC50A, NDUFA6, OSBPL10, PEX11B, MAPK1, RACK1, DNAJA2, RPL14, VTN, CPSF7, PCNT, NOL11, CHD3, GATAD2B, ZBTB38, LRWD1, RBM28, PIBF1, PLEKHA5, BANF1, MAP1LC3B2, NCS1, FUBP1, DYNLT1, POLR2E, NDUFA13, NDUFA9, PRPF40A, ANP32B, TFRC, SURF4, PLAT, MT-ATP6, UXS1, NCKAP1, TBC1D10A, PIGT, USP46, WDR12, EIF4G2, SRGAP1, RRP12, ALDH3A2, CHCHD3, DHX9, ELOVL5, YWHAG, STAT3, DRAP1, CCDC47, BAIAP2, ANXA11, TMEM209, SRSF3, AURKB, ZRANB2, SPCS1, HSD17B4, SSB, TMEM109, OSBPL8, POGZ, CSE1L, SRRT, SERPINH1, SMARCA5, UBE2G2, PNKD, ZMYND11, GAK, RPS12, MRPL1, TXLNA, PICALM, CRAT, PDCD11, MRPL40, NDUFA10, NUP188, SSR3, EXOSC10, RPS2, SKIC3, RBM34, CDKN2AIP, ZYX, SORBS2, IPO7, GSK3B, KIAA2013, ATM, UBTD1, PAPSS2, GOLGA3, ILF2, CDC42EP3, SCAF4, MYO6, CDK1, OPA3, ABRACL, FGF2, ALG8, KIAA1671, PEX14, XRCC5, SCFD2, DNM1L, ARFGAP2, PPP1CC, CHD2, ECSIT, EXOSC9, HDAC1, C5orf24, YWHAE, SLC25A10, ITPR1, OCRL, CEP290, GTPBP4, GNL3, CCT8, ACOT8, CD47, SRSF9, SQOR, RPL37A, ACTR2, DNAJC19, HADHA, PALM2AKAP2, ARPC2, FMN2, RRP9, SLC30A9, TEFM, POLR2A, MAP1B, PSMC1, MOGS, LRRFIP2, SPCS3, MECOM, RPL12, DCTN1, SEC23A, SIPA1, CBX5, ALYREF, BUB3, RPS4X, AHNAK, PSAP, EDIL3, ABCB10, SH3BP4, EMC8, TMED2, ABCF1, FRG1, PMS2, FUBP3, GSN, TAGLN, UBXN4, CEP128, CENPL, MYPN, MT-ND4, SCFD1, SSBP1, TAGLN2, PRDM10, G2E3, ATXN2L, CAPZA1, NUP210, VPS45, PKP2, MYH9, MAP4, EXOG, RPL30, PEX3, DDX46, ACAD11, NUP58, INTS14, BRD2, PARN, BAZ1A, FLNC, RAB13, GALNT7, DECR2, IMMT, ATP2B1, AFAP1, RPS14, STRN3, MYO1C, ITPR2, MICALL1, DOCK9, MPHOSPH10, CENPI, NOP56, BRD3, MTCH1, KIF22, DPYSL3, TBC1D8B, SPC25, IFITM3, CUX1, HELLS, YLPM1, NDC1, KRTCAP2, SYNPO, JUND, AFDN, NIP7, CNN2, FADS1, GLE1, CHMP4B, CHMP2A, CLPB, NUP214, PALLD, HARS1, TCOF1, DNTTIP1, GOLGA4, GOLM1, PNKP, UACA, RPS25, EPS15L1, SLC25A12, ATP6V1E1, RREB1, MME, KAT7, NRM, CDCP1, ATP5PF, FRA10AC1, HSP90B1, INF2, FOSL1, NUP62, NOLC1, NSMCE1, NELFB, WASHC5, DYNLRB1, UQCRB, GOLGA5, FARSB, MAGOHB, NUMB, DPY19L1, CCDC77, SRSF7, ATAD5, ARHGAP29, DOCK1, MPG, AAK1, SMARCA4, DECR1, FKBP3, BZW2, VGF, CBX8, PES1, ARL6IP1, PFKM, NEXN, EIPR1, BPTF, CSRP2, AGK, DNAJC9, NFXL1, COL8A1, RACGAP1, ACAD9, PACSIN2, ENAH, CERS2, MTA1, OGT, ARHGEF7, PRPF4, HSD17B11, ANXA2, RPL29, YARS1, MARK3, HNRNPCL1, RRAS2, GBF1, RPL13A, ELAVL1, PSD3, CLDND1, MTG1, ATAD1, STT3B, ERLIN2, CTNNA1, LMNA, PSMD12, SUN1, KIF20A, SF3B2, LDHB, PTPN1, DSN1, SNRPF, STIP1, DCTN2, BIN1, SPTBN1, ARF3, GOLM2, TTLL10, WDR5, THOC1, POLR1C, TIMM44, CC2D1B, PDS5B, SET, SMARCA1, C15orf40, WLS, KPNA1, TKT, DLD, YWHAH, AFF4, SERPINE1, UBASH3B, SLC38A10, BUD31, IQGAP3, SNRNP200, AP2M1, SLC12A2, IFT74, LIG4, GALNT1, NFRKB, DNAJC3, LMO7, DDX17, NPM1, ABR, SRP72, RICTOR, PPIA, FNDC3A, ATP13A3, SPTAN1, ELMO2, FNBP1L, LONP1, GOLGB1, RPL13, HSP90AB1, PYCR1, INPPL1, CEP89, CHD5, BRIX1, SNRPA, MAPRE1, BSG, SLC25A5, NAP1L1, NEK7, SOX9, MAU2, NSD3, SEPTIN11, PPIP5K2, USP39, PABPC1, ABL1, MYO19, SMARCAL1, TMEM214, DIDO1, PPP1CA, ACTN4, PTTG1IP, TIMM13, SF3A3, HNRNPD, CALCOCO2, TXNRD1, RBBP7, RHOBTB3, PPP1R9A, SMARCE1, LIMD2, RPL8, EXOC4, CEBPB, TMX2, MSH3, AGBL3, FAR2, EPS8L2, ERICH6B, RBM26, PHIP, TOP1, TXNIP, BCLAF1, UBAP2L, CKAP4, MANF, NCAPG, SMC3, ATP1A1, MTNAP1, CDC37, ESYT1, EMC7, CARS1, PARP4, RPL18, RAD23B, ATP5PD, RTKN2, DTX3, CCT3, SEC61A1, DDX39A, POGLUT1, ATP6V1F, OCIAD1, UTP3, RPS10, MTA2, NEK9, SNW1, CLIP1, NOP16, FOSL2, AFG3L2, POLR1F, ACTL6A, RPL10A, HSD17B12, POLD3, RAD50, EXOSC8, ZHX2, CCDC92, SELENOS, LYAR, H2BC12, SLAIN2, CNOT1, WDR75, IQGAP1, TJP2, HIP1, MRPL50, MT-ND2, VPS50, LEMD2, TMBIM6, ZFR, RPL36A, RPL24, VPS11, ADD3, NUP160, NOC3L, ZNF148, EIF4A1, SLC25A17, BLTP3B, CLIC1, RPL36, CTCF, S100A16, SHOC2, RPS19BP1, ACOX3, PARP1, NAT10, PGM2, ELAC2, LIMCH1, MAP4K4, SCCPDH, SPTLC1, RALA, KIF11, MYEF2, PCM1, HDGF, DDX5, LETM1, HSPD1, DNAJC8, ARHGAP35, PHF14, SMAP1, TADA3, LRRC8D, RAB8A, CYFIP2, ATP6V0A1, ENY2, FLOT1, USP8, NUCKS1, SMC2, RXRB, CFL2, HIP1R, UBN1, PTPN14, CTBP2, SMARCB1, NHERF1, NOP14, ADAM9, XRCC4, CYFIP1, COX4I1, WDR43, PPIB, MAX, NDUFA12, SEC24C, RPL38, PSPC1, MRPL37, TARS1, RPS20, ABI2, LANCL1, MROH8, EHD1, ADAM10, H3C1, ETF1, ACOX1, ATP5F1D, DARS1, SMARCD2, SMTN, PYGB, EZR, EXTL2, DDX50, POM121, PCYT1A, INCENP, AKAP12, PLEC, NDUFV3, EIF6, DMAP1, CBX3, CENPU, VAPA, DSG2, AP2S1, NUCLEOLIN, YEATS4, CHCHD6, MGAT4B, CDV3, NUP155, PFN1, ATP5F1A, SLC16A1, EXOSC2, MYH10, ESYT2, FAM107B, MKI67, NARS1, LASP1, PRDX2, PHF19, ADNP, H1-3, NDUFB5, CEP170, EPB41L2, DDX47, PRC1, ARFGEF2, DYNC2H1, IRF2BP2, RAB1A, DRG1, UBE2I, POLR1G, DNAJB12, MRPL41, MAP1A, KPNA6, MCM4, ALG9, YBX3, GSK3A, PRDM2, VAPB, SSR4, MPDU1, PPP1CB, FGD4, FDFT1, FANCI, ATP12A, ZW10, PBX2, NAA40, DOCK5, COL12A1, TRIM4, CNN3, TACC2, NDUFV1, EPB41L3, HSPA1A, TUBA1C, HMGB1, ASAP1, CLPTM1, ABI1, ATP6V1H, CAMK2D, TBK1, WASF2, APOOL, RIOX2, RPL9, PTPN23, GLIPR1, HMGA1, MTHFD1, DLG1, TMPO, UTP20, RUNX1, RPL22, PTRH2, ZNF512, FKBP2, GTF2H1, SNRPD1, MTHFD2, CHID1, UBA1, DNAJC13, SCYL2, GNA11, HCK, CIT, SARNP, LPP, COL2A1, TPCN1, VASP, RRAS, DYNC1LI2, BOP1, RPS27, UBE2S, ATP5PB, CHMP1B, LRSAM1, CLINT1, KHSRP, CORO1B, CLPX, EZH2, VCL, PHGDH, NACC1, PHF6, METTL3, CALR, ACSL4, NUP98, CALM1, POLDIP2, PSMA7, MND1, INTS6, KPNA4, NOL7, RSF1, TAOK2, HEXB, TWF1, PTPN12, DPYSL2, PCNA, RPS18, RTCB, HDAC2, FAM162A, CDC42BPA, STIM2, TMEM165, RPL32, PUF60, MBD2, CDC42, NFKB2, SPATS2, NDC80, GPI, G3BP2, FARSA, ORC5, DDX10, GPAT4, VRK2, PRSS23, EIF2S2, SENP1, SBDS, SETD1A, STXBP1, RPS3A, NDUFB8, LPCAT1, DNAAF10, SRRM1, KHDRBS1, ATP5MG, RUVBL1, RBM25, KIF4A, MICU2, PRKAG1, NRP1, EDF1, MORC2, BTF3, MRPL16, ORC6, ABCE1, SNX9, ILF3, MBNL1, NDUFA8, ASCC3, LIMA1, RAE1, NAA25, WASF1, TMEM97, SCRIB, NUP54, RPN1, EXOC3, DEK, ARHGAP5, YWHAB, ANKLE2, SF3A1, ZNF281, CGGBP1, DBT, P3H2, SUPT16H, TIMMDC1, SNRPD3, TUBGCP2, ARID1A, RPL7L1, MITF, UBP1, TUBGCP3, MCTS1, U2AF2, ACTB, IFI16, PI4KA, TOMM20, CREBBP, MLKL, CDCA8, NAV1, RPL10, KIF5B, H2AC4, ITGB1BP1, PDIA5, GALNT2, MPRIP, FOXK2, PMF1, CSNK2B, P4HB, ATP2A2, EIF5B, RMND1, HMGA2, GLYR1, PIEZO1, CEP192, CLN6, FADS2, TGFB2, NDUFS2, NAPG, TACC1, UHRF2, RPL28, XPO1, EMC1, UQCRC2, CEP83, SNTB1, DNTTIP2, RPS3, EHD2, GTF3C2, CHMP2B, ABCC1, UBE2J2, ACLY, TP53BP2, EFTUD2, KPNA3, RNPS1, KIF23, SEC61G, GABPA, SQSTM1, EIF3B, LUZP1, FTH1, AGPS, MYH11, RBMS3, PGAM5, ZMYND8, PRKCI, NDUFB3, PAWR, RAB35, POLR1A, ARL6IP6, POLDIP3, SDF2L1, RPL15, HPF1, TAF4, EPN1, VRK3, IMPDH2, NPLOC4, MRPL11, GTPBP10, ZNF598, KANK2, LEMD3, SSR1, SRCAP, NEDD1, EMD, RBM19, USF2, PRR14, COPB2, IPO5, YKT6, TTF2, NUP93, GDI2, LOXL2, POLD1, LAMTOR1, NAA50, ANAPC16, MGAT1, BRD1, PARVB, RUVBL2, TOP3A, BAZ1B, EP400, NOMO2, MORF4L1, TMEM33, DDX23, PRKAA1, PNPT1, SRSF6, YY1, ZNF280D, ITGB1, H2BC3, FLI1, ERBIN, CKAP2, KIFC1, CEP120, MT-ND5, TUBG1, CSK, SGO2, NOC2L, H4C1, SEC24D, RPS13, RPS23, UBTF, ATP5IF1, TNC, ALDH18A1, ARL6IP5, RPA2, HNRNPH3, ACTR10, FMNL3, TARDBP, TEAD4, WDR46, MLH1, MRGBP, SNRNP70, CSDE1, WDHD1, ACTR3, ZBTB4, GDAP1, PARVA, CAPN5, BCAP31, PHF2, RAC1, HSPA9, PDLIM7, CDCA7L, EBP, RRM1, ARPC5L, PRRC2C, RPL7, ASPH, PPP1R9B, AKAP8L, CLPTM1L, DBN1, ABHD12, ATP1B3, VPS16, MAP2K3, PARP9, PSMD11, CDK2, PSMD7, NACA, DGKA

Column: supp_gad.327494.119_Supplemental_Data_S3.xlsx-Ts21-Gene_Symbol
Caption: Supplemental Material
Genes (220): ITGA3, RPS27, E2F3, VPS51, MYO18A, PYGB, RLF, CARD11, TPM2, IGFBP3, SLC25A40, SNRPC, PLOD1, AGRN, PIK3R4, RRAS2, VDAC1, PPP1R13L, FN1, GLIPR2, PKD2, KCNMA1, PNMA2, GALNT2, UTP20, P3H3, FRMD6, P4HB, SRGAP1, CAVIN1, GHITM, VPS35L, S100A10, CAMSAP1, MTARC2, SERPINE2, SH3PXD2B, USP13, TPM4, RASAL2, CSRP1, MIMS1, ZNF185, ABR, GTF2H1, CYC1, EIF3K, FLNB, INTS15, SORBS3, LIMCH1, EPB41L3, MSMO1, GALNT1, TRAM2, PHF14, MIB1, THY1, PACS1, GOLIM4, XRN1, SLC38A10, TRIO, RIOX2, FMN2, ZNF644, EHD2, PIGT, SYT1, ATP2B1, STAU1, TBC1D10A, TXN, AFAP1, MGAT4B, SYNE1, NAV2, SPARC, ITGB1, RPS19BP1, HS2ST1, SERPINE1, MROH8, IDH2, CYBRD1, PTPN12, HMGN1, FER, NT5DC2, AMPD2, PICALM, PPP1R21, NHERF2, PSMA1, PUM3, CHMP4B, COL4A2, TSG101, FERMT2, CYB5R1, TRIR, ANLN, SPTAN1, TMEM126A, RHOBTB3, NRM, ANTXR1, STX5, CORO2B, UACA, RPSA, COL8A1, PIGS, FILIP1L, MACROD1, LGALS3, ATP2B4, SNRPB2, PSD3, MYO16, PLCB4, DPYSL3, PKP2, GLG1, MYLK, GSTP1, ITCH, CEP55, LRRFIP1, VDAC2, APOB, CHMP2A, DTX3, CTTNBP2NL, PUM1, KDM5B, DAB2, CCN1, GNAS, PRPF4, TIMMDC1, TNS1, APPL2, KRR1, ARMCX1, CNN2, MAP1LC3B2, LMO7, FLNC, DHX15, APOD, IGFBP7, P4HA1, ANXA2, EIF3D, NF2, RMND1, FBN1, LDHA, CSTF3, KNTC1, GNL2, LACTB, TBC1D8B, CNKSR2, MACROH2A2, SETX, MAP4K5, COBLL1, POLR2E, H1-1, P3H2, MAP7D3, AGK, ALG11, GRSF1, SEPTIN5, FGF2, PLOD2, PEX11B, ARFGEF2, VCP, SLC26A2, SLC12A2, VPS13A, PRSS23, TAGLN, ZNF281, FARP1, VPS16, LIN7C, TNC, ASCC3, SEMA7A, SH3BGRL3, GBF1, MAPK1, TGFB2, ATP6V0C, SLC30A9, NEK7, EDIL3, IMP4, EZR, RAPH1, PCDHB12, DIP2B, CDC23, PALLD, PWWP2A, NEDD1, HSPG2, TM9SF1, LIMA1, WASF2, DYSF, COA3, CEMIP2, COL5A2, KIAA2013
